Paper: PMC9240221
Source: Rummagene, which extracts columns of genes from supplementary tables. Genes are given as human symbols even where the study used another organism, and not in the table's order.

Column: Table_1.xlsx-significant_gene_list-Unnamed_0
Caption: the genomic immune response to Omicron infection, we investigated the immune transcriptome (Figure 3; **Table S1**)  Click here for additional data file
Genes (106): ABRA, ACOT4, ANXA10, APOBEC3H, AXL, BCL2L14, BOLL, C1QA, C1QB, C1QC, C2orf66, C3AR1, CALHM6, CCL2, CCL3, CCL4, CCNA1, CD177, CD80, CDKN1C, CEP15, CETN3, CKS2, CLEC6A, CMC1, CMC2, CTSL, CX3CR1, CXCL10, DDO, DNAAF1, DRC1, DSP, DZIP1L, ERICH3, ETNK1, FOXC1, GPR15, HERC6, HESX1, IFI27, IFI6, IFIT1, IFITM1, IGIP, IL4I1, KCNJ10, KLRD1, LACTB2, LGSN, LPL, MRPL13, MS4A4A, MSR1, MT1E, MT2A, MUC6, NAT8, NBPF9, NCOA7, NDUFB2, NEXN, NT5C3A, OAS1, OAS2, OASL, OR2B6, OTOF, PGAP1, PKD2L1, PLA2G4C, PPM1K, PTPRU, RASGEF1B, RIN2, RPA3, RPL39, RPL39L, RPS10, RPS27L, RSAD2, RTP4, SAMD4A, SCOC, SLC12A8, SLC35G2, SLC5A9, SMIM30, SOBP, SPATS2L, TCN2, TFEC, TLR3, TLR7, TMEM255A, TMEM45A, TMEM60, TMPRSS3, TNFSF10, TRIM6, TRIM61, USP18, VANGL2, VIT, ZNF442, ZNF684
